Paper: PMC4308637
Gene lists read by software from the paper's tables and supplementary files (Rummagene). Names were converted to human gene symbols, whatever the organism studied; row order is not kept.

Column: 10549_2014_Article_3230.nxml--Variables
Caption: and CHK2 were seen only in ER+ but not in the ER− tumours (Table **6**)  Relationship between DNA repair biomarkers PARP1ceaved and non-cleaved with biomarkers in ER-positive and negative populationsNegative n (%)PARP1 non-cleavedBRCA1PositiveRAD51CHK1CHK2PIASγDNA-PKcsKi67ID4P53PARP1 cleaved
Genes (7): CHEK1, RAD51, TP53, ID4, BRCA1, CHEK2, PRKDC
